Paper: PMC5522087
Source: Rummagene, which extracts columns of genes from supplementary tables. Genes are given as human symbols even where the study used another organism, and not in the table's order.

Column: oncotarget-08-42548.nxml--Gene
Caption: for only endometrioid cases (Type 1). There were 37 cases of non-obese women and **2**  Correlation test as BMI and mRNA expression are continuous variablesESR1ESR2PGRPIK3CAPTENSFN
Genes (6): ESR1 ESR2 PIK3CA SFN PGR PTEN
